Paper: PMC5025555 (part 24 of 25)
Source: Rummagene, which extracts columns of genes from supplementary tables. Genes are given as human symbols even where the study used another organism, and not in the table's order.

Column: 12864_2016_3077_MOESM2_ESM.xlsx-Sheet_S5-Unnamed_150
Genes (689): AATF, ABT1, ADAM8, ADNP, ADNP2, AEBP1, AFF4, AHRR, AKNA, ALK, ANKRD30B, ANKRD42, APBB1, APBB2, APEX1, ARHGEF2, ARID3A, ARID5A, ARID5B, ARNT2, ARRB1, ASCL1, ASPSCR1, ATF1, ATF3, ATF4, ATF7IP, ATF7IP2, ATG7, BACH1, BARHL1, BARX1, BATF3, BAZ1B, BAZ2A, BBX, BCL10, BCL3, BCL6, BCLAF1, BCOR, BEX1, BHLHE40, BHLHE41, BMAL1, BMAL2, BMP7, BNC1, BPTF, BRD3, BRD7, BTAF1, BTG2, BTRC, CACTIN, CAMK1D, CAMTA2, CARD11, CASZ1, CAVIN1, CBFA2T3, CBX5, CC2D1B, CCND1, CCND2, CCND3, CD19, CDCA4, CDCA7L, CDK5, CDK9, CEBPB, CEBPD, CEBPG, CERS2, CERS4, CERS5, CFLAR, CHD4, CIB1, CIRSR, CITED2, CITED4, CLOCK, CLU, CMIP, CNOT7, CNOT8, COMMD7, CREB3, CREB3L1, CREB3L4, CREB5, CREBBP, CREBRF, CREM, CRTC3, CSF3, CSRNP1, CTDP1, CTNNB1, CTNNBIP1, CUX1, CUX2, DAB2IP, DAP, DBP, DBX1, DCSTAMP, DDX3X, DEAF1, DLX2, DLX3, DMBX1, DMRTA1, DMRTA2, DMTF1, DYNC2I1, E2F1, E2F2, E2F3, E2F5, E4F1, EBF2, EBF3, EBF4, EEF1A1, EGR1, EGR3, ELF3, ELF4, ELF5, ELK3, ELK4, ELOA, ELOB, EMX1, EMX2, EN1, ENC1, ENO1, EP300, EPAS1, ERCC4, ESR1, ESRRA, ETV3L, ETV4, ETV7, FLNA, FOS, FOSB, FOSL2, FOXA2, FOXB1, FOXC1, FOXD2, FOXE1, FOXF1, FOXF2, FOXJ1, FOXJ2, FOXJ3, FOXK1, FOXK2, FOXL1, FOXN1, FOXO1, FOXO3, FOXO4, FOXO6, FOXP1, FOXP2, FOXP4, FOXQ1, FOXS1, FZD1, FZD2, GAS6, GAS7, GATA3, GATA5, GATAD1, GATAD2A, GATAD2B, GCFC2, GFI1B, GLI1, GLI2, GLI3, GLI4, GLIS2, GPBP1, GPX3, GREM1, GRHL1, GSK3B, GSX2, GTF2A1, GTF2H5, GTF2IRD1, GTF3C3, HCFC1, HDAC11, HDAC5, HDAC7, HDAC9, HELT, HES1, HES3, HES4, HEY1, HHEX, HIC1, HIF3A, HIVEP1, HIVEP2, HIVEP3, HMG20A, HMGA1, HMGA2, HMGB1, HMOX1, HNF1B, HNRNPK, HOXA1, HOXA11, HOXA13, HOXA2, HOXA3, HOXA4, HOXA9, HOXB1, HOXB13, HOXB7, HOXC11, HOXC4, HOXC9, HOXD1, HR, HRAS, HSF1, HTT, ID1, ID2, ID3, IKBKB, IKZF1, IL16, IL1B, IL6, IRAK1, IRAK2, IRAK3, IRF1, IRF7, IRF8, IRF9, IRX1, IRX2, IRX3, IRX4, ISL2, ISX, ITCH, IWS1, JAZF1, JDP2, JMY, JUN, JUNB, JUND, JUP, KAT2A, KAT2B, KAT5, KAT6A, KAT6B, KAT7, KAT8, KCTD1, KCTD15, KDM1A, KDM3A, KDM5B, KIRREL1, KLF10, KLF11, KLF12, KLF13, KLF14, KLF15, KLF16, KLF2, KLF3, KLF9, KRAS, L3MBTL1, L3MBTL4, LBX2, LCOR, LDB1, LEF1, LHX1, LHX3, LHX4, LIF, LITAF, LMO4, LMX1A, LMX1B, LRP6, LRP8, LZTFL1, LZTS1, MAD2L2, MAF, MAFA, MAFF, MAFG, MAFK, MAP3K10, MAPK1, MAPK7, MAPK8, MAPK9, MAVS, MAX, MAZ, MDFI, MDM2, MECP2, MED13, MED14, MED24, MED30, MEF2A, MEF2D, MEIS1, MEIS3, MEOX1, MET, METTL21A, MGA, MLX, MMP14, MNT, MRPL36, MSX1, MSX2, MTA1, MTA3, MXI1, MYB, MYBL2, MYC, MYCN, MYOD1, MYT1, MZF1, NAB2, NACC2, NCOA1, NCOA6, NDP, NEUROD1, NF1, NFAM1, NFAT5, NFATC1, NFATC2, NFATC3, NFATC4, NFE2L3, NFIA, NFIB, NFIC, NFIL3, NFKB2, NFKBIA, NFKBID, NFKBIZ, NFX1, NFYA, NKX1-1, NKX2-2, NKX2-6, NKX3-2, NKX6-3, NLK, NOTCH1, NPAS2, NPM1, NR1D1, NR1H2, NR2C1, NR2F2, NR2F6, NR3C1, NR3C2, NR4A1, NR4A2, NR4A3, NR5A2, NR6A1, OLIG1, ONECUT3, ORAI1, OSR1, OTULIN, PATZ1, PAX2, PAX5, PAX6, PAX7, PAX8, PCBD1, PEG3, PER1, PER2, PFDN4, PHB1, PHC2, PHF20, PHTF2, PIAS1, PITX2, PKNOX1, PLAG1, PMF1, POGZ, POLR1G, POLR2B, POU2F1, POU3F1, POU3F3, POU4F3, POU6F1, PPARD, PPARGC1B, PPP1R13L, PRCC, PRDM1, PRDM5, PRKCA, PRKCD, PRKCE, PRKCH, PRKD1, PRKD2, PRNP, PROP1, PROX1, PRRX1, PRRX2, PTCH1, PTF1A, PTGIS, PTHLH, PTTG1IP, PUF60, PURA, PURB, RARA, RARG, RBBP8, RBFOX2, RBL1, RBL2, RBPJ, RCOR1, RCOR2, RELA, RELB, RELT, RERE, REST, RFX1, RFX3, RFX8, RGCC, RIPK1, RIPK2, RLIM, RNF10, RNF19A, RORA, RORC, RPS6KA1, RPS6KA4, RPTOR, RREB1, RUNX3, RXRA, SALL1, SALL4, SATB2, SCAND3, SCARF1, SCMH1, SCRT1, SF1, SGK1, SIAH1, SIK1, SIM2, SIN3A, SIX1, SIX2, SIX3, SIX4, SIX5, SIX6, SKI, SKOR1, SLC2A4RG, SMAD2, SMAD3, SMAD6, SMAD7, SMARCB1, SNAI1, SNAI2, SNAI3, SNAPC1, SNAPC2, SOHLH1, SOST, SOX1, SOX10, SOX12, SOX14, SOX17, SOX21, SOX4, SOX7, SOX8, SOX9, SP1, SP100, SP3, SP8, SRCAP, SREBF1, SREBF2, SRF, STAT5A, STK4, SUB1, SUMO1, SUPT4H1, TACC1, TAF1, TAF1B, TAF4, TAF6L, TARDBP, TAX1BP1, TBK1, TBL1X, TBPL1, TBX18, TBX20, TBX21, TBX4, TCEA2, TCF12, TCF15, TCF20, TCF25, TCF3, TCF7L1, TCF7L2, TCFL5, TEAD1, TEAD2, TEAD3, TEAD4, TEF, TERF2IP, TFAP2A, TFAP4, TFCP2L1, TFDP1, TFEB, TGFB1, TGFBR3, TGIF1, THBS1, THRB, TICAM1, TNFAIP3, TONSL, TP63, TRAF2, TRAF3, TRAF5, TRERF1, TRIB1, TRIB2, TRIM14, TRIM25, TRIM26, TRIM27, TRIM28, TRIM31, TRIM37, TRIM62, TRIM8, TSC22D2, TSC22D3, TSC22D4, TSHZ3, TWIST2, TXK, UBB, UBC, UBE2V1, UBP1, UBTF, UNCX, URI1, USF2, USP7, VAV1, VAX1, VAX2, VDR, VEGFA, VEZF1, WFS1, WNT5A, WT1, WWTR1, XBP1, XPO1, YAP1, YBX1, YWHAZ, YY1, ZBTB20, ZBTB25, ZBTB35, ZBTB38, ZC3H12A, ZC3H8, ZFAT, ZFHX3, ZFP36L1, ZFP36L2, ZFPM1, ZHX1, ZHX2, ZHX3, ZKSCAN3, ZKSCAN5, ZMYM2, ZMYND8, ZNF12, ZNF205, ZNF217, ZNF23, ZNF235, ZNF250, ZNF251, ZNF263, ZNF274, ZNF292, ZNF311, ZNF367, ZNF384, ZNF396, ZNF423, ZNF438, ZNF446, ZNF488, ZNF496, ZNF518B, ZNF623, ZNF628, ZNF665, ZNF668, ZNF696, ZNF7, ZNF782, ZNF789, ZNF836, ZSCAN18, ZXDC

Column: 12864_2016_3077_MOESM2_ESM.xlsx-Sheet_S5-Unnamed_151
Genes (635): AATF, ABT1, ADAM8, ADD1, ADNP, ADNP2, AFF4, AKNA, AKT1, ALK, ALX3, ANXA3, APBB2, ARHGAP35, ARHGEF2, ARID3A, ARID3B, ARID5A, ARNT2, ARRB1, ARRB2, ASH1L, ASPSCR1, ATF1, ATF3, ATF4, ATG7, ATOH1, ATOH7, ATOH8, BACH1, BACH2, BARHL2, BATF3, BAZ1B, BAZ2A, BCL11B, BCL3, BCL6, BCLAF1, BCOR, BEX1, BHLHA9, BHLHE22, BHLHE40, BMPR1A, BPTF, BRD3, BRD7, BSX, BTAF1, BTG2, BTRC, C1QBP, CACTIN, CAMK2A, CAPN3, CASZ1, CBFA2T2, CBFB, CCDC59, CCND2, CCND3, CD19, CD34, CD40, CDCA4, CDCA7, CDCA7L, CDK5, CDK9, CDKN2A, CDYL, CEBPB, CEBPG, CERS6, CHD4, CITED4, CLOCK, CLU, CNOT7, CNOT8, CREB1, CREB3L1, CREB3L2, CREB3L4, CREB5, CREBBP, CREM, CRTC1, CRX, CSNK2A1, CSRNP1, CTBP1, CTDP1, CTH, CTNNB1, CTNNBIP1, CUX1, CYLD, DAB2IP, DACH1, DAP, DAXX, DBP, DBX1, DCSTAMP, DDX3X, DEAF1, DLX1, DLX2, DLX4, DMAP1, DMBX1, DMRTA1, DMRTA2, DMRTB1, DPF1, DUSP26, DYNC2I1, DYRK2, E2F1, E2F3, E2F5, E2F6, EBF1, EBF3, EBF4, EEF1A1, EEF1AKMT3, EGR1, EGR3, EGR4, ELF2, ELF3, ELF4, ELK3, ELK4, EMX1, ENC1, ENO1, EPAS1, ESR2, ESRRA, ESRRB, ETHE1, ETS1, ETV1, ETV2, ETV3L, ETV4, EVX2, EYA2, EZH2, FER, FLNA, FOS, FOSB, FOSL2, FOXB1, FOXB2, FOXC1, FOXD3, FOXF2, FOXG1, FOXJ1, FOXJ2, FOXK2, FOXN2, FOXN4, FOXO1, FOXO3, FOXO6, FOXP1, FOXP2, FOXP4, FOXQ1, FOXS1, FZD1, FZD2, GABPB1, GABPB2, GAS6, GATA4, GATA5, GBX2, GCFC2, GFI1, GFI1B, GLI1, GLI3, GLIS2, GPBP1, GPBP1L1, GRHL1, GRHL2, GSK3B, GTF2A1, GTF2I, HAND1, HBP1, HCFC1, HDAC5, HDAC7, HDAC9, HELT, HES3, HES4, HES6, HEY1, HIC1, HIVEP1, HIVEP2, HIVEP3, HLX, HMG20A, HMGA1, HMGA2, HMGB2, HMOX1, HMX1, HMX2, HNRNPK, HOPX, HOXA2, HOXB7, HOXC4, HOXC9, HR, HSF1, HTT, ID2, ID3, IKBKB, IL10, INSM1, IRF4, IRF7, IRX2, IRX3, IRX5, IRX6, ISL2, ISX, IVNS1ABP, IWS1, JUN, JUNB, JUND, JUP, KAT2B, KAT5, KAT6B, KAT8, KCTD1, KCTD15, KDM3A, KDM5B, KIRREL1, KLF10, KLF12, KLF13, KLF15, KLF16, KLF2, KLF3, KLF4, KLF6, KLF9, LBX1, LCOR, LDB1, LEF1, LHX3, LHX4, LHX5, LHX9, LIF, LMO3, LMO4, LMX1A, LMX1B, LRP6, LRP8, LZTS1, MACROH2A1, MAD2L2, MAFF, MAFG, MAFK, MAP3K7, MAPK10, MAPK11, MAPK3, MAPK7, MAPK8, MAPK9, MAX, MAZ, MDFI, MDFIC, MDM2, MECP2, MED24, MED27, MED30, MEF2C, MEF2D, MEIS2, MEIS3, MESP1, METTL21A, MKKS, MLLT10, MNT, MNX1, MORF4L2, MRPL36, MSL3, MTA2, MTF2, MXI1, MYB, MYBL2, MYC, MYCN, MYNN, MYOD1, MYOG, MYT1, MYT1L, MZF1, NCOA1, NCOA6, NEUROD1, NEUROD4, NEUROG2, NF1, NFATC1, NFATC3, NFATC4, NFE2L3, NFIA, NFIB, NFIC, NFIL3, NFKB1, NFKB2, NFKBIA, NFKBID, NFYA, NKX3-2, NKX6-2, NLK, NOCT, NOTCH1, NR1D1, NR1D2, NR1H2, NR2C1, NR2F1, NR2F6, NR3C1, NR4A2, NR4A3, NR5A1, NR5A2, NR6A1, NRF1, NTRK1, OCA2, OLIG2, ONECUT2, ORAI1, OSR1, OTX2, PARD6A, PAX3, PAX5, PAX7, PBX1, PBX3, PBX4, PBXIP1, PCBD1, PDGFC, PEG3, PER1, PHB1, PHC2, PHF20, PIAS1, PIAS4, PIGM, PIM1, PITX1, PKD2, PKHD1, PKNOX1, PKNOX2, PLAG1, PLAGL1, PLK3, PLPP3, POGZ, POLR1G, POLR2E, POLR2L, POU2F2, POU3F2, POU4F2, POU5F1, POU6F1, PPARGC1A, PPARGC1B, PRCC, PRDM1, PRDM16, PRDM2, PRKCA, PRKCD, PRKCE, PRKDC, PRMT2, PRNP, PROX1, PSIP1, PSMA7, PSMD9, PTCH1, PTGER3, PTGIS, PURA, RAD23B, RARA, RAX2, RBFOX2, RBPJ, RBPJL, RCOR1, RCOR2, RELB, RELN, RELT, RERE, REST, RFX1, RFX3, RFX5, RIPK1, RIPK4, RNF19A, RNF4, RORA, RORC, RPS3, RPS6KA1, RPS6KA5, RPTOR, RREB1, RUNX3, RXRA, SALL1, SALL2, SALL3, SATB2, SCAND3, SCMH1, SCRT1, SCRT2, SF1, SFRP5, SGK1, SIAH1, SIK1, SIM2, SIN3A, SIRT1, SIX3, SIX5, SKOR1, SMAD2, SMAD3, SMAD6, SMAD7, SMARCA4, SNAI1, SNAI3, SOX11, SOX12, SOX17, SOX21, SOX4, SOX9, SP1, SP2, SP3, SP9, SPDEF, SRCAP, SREBF1, SRF, ST18, STAT5A, STK4, SUB1, TAB2, TACC3, TADA2B, TAF12, TAF1B, TAF4, TAF6L, TAF9, TAX1BP1, TBK1, TBL1X, TBX18, TBX21, TCERG1, TCF20, TCF25, TCF3, TCF7, TCF7L1, TEAD1, TEAD2, TEAD3, TEAD4, TEF, TERF2IP, TFAP2A, TFB1M, TFCP2, TFDP1, TFEB, TGFBR3, TGIF1, TLE1, TLE4, TLR4, TNFAIP3, TNFRSF11A, TONSL, TRAF1, TRAF3, TRERF1, TRIB1, TRIB2, TRIM25, TRIM27, TRIM31, TRIM32, TRIM38, TRIM62, TRIM8, TSC22D2, TSHZ1, TTC8, TUT4, UBC, UBE2I, UBE2V1, UBTF, UFL1, UNCX, VAX2, VEGFA, VEZF1, WDR11, WFS1, WNT1, WNT5A, WT1, XRCC5, YBX1, YEATS4, YWHAZ, YY1, ZBED6, ZBTB1, ZBTB20, ZBTB35, ZC3H12A, ZEB2, ZFAT, ZFHX3, ZFP36L1, ZFP36L2, ZFP37, ZFPM1, ZFPM2, ZHX1, ZHX2, ZHX3, ZIC2, ZIC5, ZKSCAN4, ZKSCAN5, ZMYM2, ZMYND8, ZNF135, ZNF140, ZNF217, ZNF223, ZNF225, ZNF251, ZNF274, ZNF280B, ZNF292, ZNF30, ZNF302, ZNF311, ZNF367, ZNF397, ZNF423, ZNF429, ZNF43, ZNF436, ZNF438, ZNF449, ZNF467, ZNF496, ZNF500, ZNF518B, ZNF622, ZNF639, ZNF668, ZNF696, ZNF75D, ZNF83, ZRANB2, ZSCAN2, ZSCAN23, ZSCAN4

Column: 12864_2016_3077_MOESM2_ESM.xlsx-Sheet_S5-Unnamed_152
Genes (478): ABT1, ADAM8, ADNP, AEBP1, AFF1, AFF4, AKNA, APBB2, APEX1, AR, ARHGAP35, ARHGEF2, ARID3A, ARID5A, ARID5B, ARRB2, ATF1, ATF3, ATG7, BACH1, BACH2, BATF3, BAZ2A, BBS10, BCL10, BCL3, BCL6, BCLAF1, BCOR, BHLHE40, BIRC2, BMAL1, BMPR1A, BNC2, BRD3, BTAF1, CBL, CBX5, CCND1, CCND3, CD36, CDCA4, CDK9, CDKN2A, CEBPB, CEBPD, CERS2, CFLAR, CHD4, CITED2, CLU, CNOT7, COMMD6, CREB3, CREB3L1, CREB3L2, CREB3L4, CREB5, CREBBP, CREBRF, CREM, CRTC3, CRY1, CSRNP1, CTCF, CTDP1, CUX1, DAB2IP, DAP, DBP, DBX1, DDR2, DDX3X, DEDD2, DHX9, DLX1, DLX2, DLX3, DOT1L, DYRK2, E2F3, EBF1, EEF1A1, EGLN1, EGR1, EGR3, EHF, ELF1, ELF2, ELF3, ELK3, ELK4, ENO1, ENPP2, EP300, EPAS1, ESRRA, ETS1, ETS2, ETV1, ETV2, ETV4, ETV6, EYA3, FERD3L, FLNA, FOS, FOSB, FOSL1, FOSL2, FOXC1, FOXC2, FOXD1, FOXF1, FOXF2, FOXJ2, FOXK2, FOXL1, FOXO3, FOXP1, FOXP4, FOXQ1, FZD2, FZD6, GABPB1, GAS6, GAS7, GATA3, GATAD2A, GBX2, GLI1, GLI2, GLI3, GLI4, GLIS3, GPBP1, GPBP1L1, GREM1, GRHL1, GSK3B, GTF2A1, GTF2H1, GTF2H5, GTF2IRD1, GTF3C1, HCFC1, HDAC5, HDAC7, HDAC9, HES1, HES4, HEY1, HHEX, HIC1, HIPK2, HIVEP1, HIVEP2, HIVEP3, HLX, HMGA2, HMGB1, HMGB2, HMOX1, HNRNPK, HOXA1, HOXB1, HOXB2, HOXB4, HOXB7, HTT, ID1, ID2, ID3, IKBKB, IL1B, IL6, IRF1, IRF7, IVNS1ABP, IWS1, JAZF1, JUN, JUNB, JUND, KAT2B, KAT5, KAT6A, KAT6B, KAT8, KDM3A, KDM5B, KLF10, KLF11, KLF12, KLF14, KLF16, KLF2, KLF5, KLF6, KLF7, KLF9, LBX2, LCOR, LDB1, LDB2, LEF1, LMO4, MACROH2A1, MAFB, MAFF, MAFG, MAFK, MALT1, MAMSTR, MAPK10, MAPK11, MAPK7, MAX, MAZ, MECP2, MEF2D, MEIS1, MEIS2, MET, METTL21A, MITF, MMP14, MNT, MRPL36, MSC, MSX2, MTDH, MXI1, MYC, MYF6, MYNN, MYOCD, NACC2, NCOA6, NCOR1, NFAT5, NFATC1, NFATC2, NFATC3, NFATC4, NFE2L1, NFE2L3, NFIA, NFIB, NFIC, NFIL3, NFIX, NFKB1, NFKB2, NFKBIA, NFKBID, NFKBIZ, NFX1, NGF, NLRC5, NOCT, NOD1, NPAS1, NPAS2, NR1D1, NR2C1, NR2F1, NR2F2, NR3C1, NR3C2, NR4A2, NR4A3, NR6A1, ORAI1, ORC6, OSR1, PATZ1, PAX6, PAX8, PBX3, PCGF2, PER1, PER2, PFDN1, PHC2, PHF20, PHTF2, PIAS4, PIM1, PITX1, PKD1, PKNOX1, PKNOX2, PLPP3, PMF1, POU3F2, PPARA, PPARD, PPARGC1A, PPP1R13L, PRCC, PRDM1, PRKAA1, PRKCA, PRKCH, PRKD1, PRMT2, PRNP, PRRX2, PSMA7, PTCH1, PTEN, PTHLH, PTTG1IP, RAF1, RARA, RARG, RASSF1, RCOR1, RCOR2, REL, RELB, RERE, RFX5, RFX8, RGCC, RIPK1, RNF4, RORA, RPS3A, RREB1, RXRA, SALL1, SATB2, SCMH1, SF1, SGK1, SIAH1, SIK1, SIM1, SIN3A, SIRT1, SIVA1, SIX5, SKOR1, SMAD2, SMAD3, SMAD6, SMAD7, SNAI1, SNAI2, SNAPC1, SORT1, SOX12, SOX9, SP1, SP100, SP3, SPHK1, SPOPL, SRCAP, SREBF1, SRF, STAT1, STAT6, STK4, SUB1, SUPT3H, SUPT4H1, TACC1, TACC3, TADA2B, TAF5L, TAF6L, TBK1, TBL1X, TBPL1, TBX2, TBX3, TBX4, TBX5, TCEA2, TCF21, TCF25, TCF4, TCF7L1, TCF7L2, TEAD1, TEAD2, TEAD3, TEAD4, TEF, TFAM, TFAP4, TFB1M, TFCP2, TFE3, TFEB, TFEC, TGFB1, TGIF1, TGIF2, THBS1, THRB, TICAM1, TLE1, TLE4, TLR9, TNFAIP3, TNFSF18, TRAF3, TRAF6, TRERF1, TRIB1, TRIB2, TRIM22, TRIM25, TRIM38, TRIM62, TRIM8, TRRAP, TSC22D2, TSC22D3, TSC22D4, TSHZ1, TUT4, TWIST1, TWIST2, TXN, UBC, UBE2V1, UBR5, UBTF, USF2, VEGFA, VEZF1, WNT5A, WWTR1, XPC, YAP1, YBX1, YEATS4, YWHAZ, YY1, ZBTB17, ZBTB25, ZBTB35, ZBTB38, ZBTB4, ZC3H12A, ZEB1, ZEB2, ZFHX3, ZFHX4, ZFP36L1, ZFP36L2, ZFPM1, ZHX2, ZHX3, ZKSCAN5, ZMYND8, ZNF146, ZNF217, ZNF225, ZNF24, ZNF274, ZNF28, ZNF292, ZNF302, ZNF311, ZNF384, ZNF398, ZNF438, ZNF496, ZNF518B, ZNF521, ZNF668, ZNF83

Column: 12864_2016_3077_MOESM2_ESM.xlsx-Sheet_S5-Unnamed_153
Genes (584): ABRA, ADD1, ADNP, ADNP2, AFF1, AFF4, AHR, AHRR, ALK, ALX3, ALX4, ANXA3, APBB2, APEX1, ARHGAP35, ARHGEF2, ARID3A, ARID3B, ARID5A, ARID5B, ARNT2, ARRB1, ATF1, ATF3, ATF7IP, ATG7, BACH1, BACH2, BATF3, BAZ2A, BCL10, BCL3, BCL6, BCLAF1, BCOR, BHLHE40, BHLHE41, BIRC2, BMAL1, BMAL2, BMPR1A, BRD3, BRF2, BTAF1, BTG2, CAMK1D, CAMK2A, CAPN3, CARD8, CBX5, CCND1, CCND3, CD36, CDCA4, CDK2, CDYL, CEBPB, CEBPD, CEBPZ, CERS2, CFAP20, CFLAR, CHD4, CITED1, CITED2, CITED4, CLOCK, CLU, CMIP, CNOT8, COMMD7, CREB3, CREB3L1, CREB3L2, CREB3L4, CREB5, CREBBP, CREM, CRY1, CSF3, CSRNP1, CTDP1, CTNND1, CUX1, CYLD, DAB2IP, DACT1, DAP, DBP, DBX1, DCSTAMP, DDR2, DDX3X, DEDD, DIDO1, DLX2, DMBX1, DMRT1, DMRTA1, DMRTB1, DOT1L, DPF1, DYRK2, E2F1, E2F2, E2F3, E2F7, EBF1, EEF1A1, EGR1, EGR3, EGR4, EHF, ELF1, ELF2, ELF3, ELK3, ELOB, ENC1, ENO1, ENPP2, EOMES, EP300, EPAS1, ERC1, ERCC4, ESR2, ESRRA, ETS1, ETS2, ETV1, ETV2, ETV3, ETV4, ETV6, EYA3, FBXW7, FER, FERD3L, FLNA, FOS, FOSB, FOSL2, FOXC1, FOXD1, FOXF1, FOXF2, FOXJ2, FOXJ3, FOXK2, FOXL1, FOXL2, FOXN2, FOXO3, FOXP1, FOXP4, FOXS1, FZD1, FZD4, FZD6, GABPB1, GAS7, GATA2, GATA3, GATAD2B, GLI1, GLI2, GLI4, GLIS3, GPBP1, GPBP1L1, GPX3, GREM1, GRHL1, GRHL3, GTF2B, GTF2H1, GTF2IRD1, GTF3A, GTF3C1, HAND2, HBP1, HCFC1, HDAC4, HDAC7, HDAC9, HES1, HES4, HEY1, HHEX, HIC1, HIF1A, HIPK2, HIVEP1, HIVEP2, HIVEP3, HLX, HMG20A, HMGA2, HMGB2, HMOX1, HNF4G, HNRNPK, HOXA2, HOXA4, HOXA7, HOXB1, HOXB4, HOXB5, HOXB7, HRAS, HSF1, HTT, ICAM1, ID1, ID2, ID3, IFI16, IKBKB, IKBKG, IL1B, IL6, INSM1, IRAG1, IRAK3, IRF1, IRF2, IRF7, IRF9, ISL2, IVNS1ABP, IWS1, JUN, JUNB, JUND, JUP, KAT5, KAT6B, KDM3A, KDM5B, KIRREL1, KLF10, KLF11, KLF12, KLF13, KLF14, KLF16, KLF2, KLF4, KLF6, KLF7, KLF9, KRAS, LCOR, LDB1, LDB2, LEF1, LHX1, LHX4, LIF, LMO4, LRP8, LZTR1, MACROH2A1, MAF, MAFB, MAFF, MAFK, MALT1, MAP2K5, MAPK11, MAPK3, MAPK8, MAX, MDFIC, MDM2, MECOM, MED27, MED30, MEF2A, MEF2C, MEF2D, MEIS1, MEIS2, MGA, MID1, MITF, MKX, MLX, MMP14, MNT, MRPL36, MRTFA, MSC, MSX2, MXI1, MYC, MYNN, MZF1, NAA15, NAB1, NACC2, NCOR1, NFATC1, NFATC2, NFATC3, NFATC4, NFE2L1, NFE2L2, NFE2L3, NFIC, NFIL3, NFIX, NFKB1, NFKB2, NFKBIA, NFKBIE, NFKBIZ, NFX1, NGF, NKX2-6, NKX6-3, NLK, NLRC5, NOCT, NOD2, NOTCH1, NPAS2, NR1D1, NR1D2, NR2C1, NR2F1, NR2F2, NR3C1, NR3C2, NR4A1, NR4A2, NR4A3, NR6A1, NTRK1, OCA2, OPTN, ORAI1, OTULIN, PATZ1, PAX6, PAX8, PBX3, PBXIP1, PDGFC, PDLIM1, PELI1, PELP1, PER1, PER2, PFDN1, PHC2, PHF20, PHF8, PHTF2, PIAS4, PIM1, PITX1, PITX3, PKNOX1, PKNOX2, PLPP3, POLR2I, POU2F2, POU5F1B, PPARA, PPARD, PPARG, PPARGC1A, PPP1R13L, PRCC, PRDM1, PRKCA, PRKCD, PRKCE, PRKCH, PRKCQ, PRKD1, PRNP, PRRX1, PSMA6, PTCH1, PTEN, PTHLH, PTTG1, PTTG1IP, RAB23, RAF1, RARA, RARG, RB1CC1, RBFOX2, RBPJ, RCAN1, RCOR1, RCOR2, REL, RELB, RELT, RERE, RFX3, RFX8, RGCC, RIPK1, RIPK2, RORA, RUNX3, RXRA, SALL1, SALL2, SALL4, SATB2, SCAND1, SEBOX, SGK1, SIAH1, SIK1, SIM2, SIN3A, SIX5, SKI, SKOR1, SMAD3, SMAD6, SMAD7, SNAI1, SNAI2, SNAPC1, SNAPC2, SOST, SOX12, SOX4, SOX8, SOX9, SP1, SP100, SP3, SP4, SPEN, SPOPL, SRA1, SRCAP, SREBF1, SRF, SRI, STAT1, STAT4, STAT6, STK4, SUB1, SUPT3H, TAB2, TACC1, TACC3, TADA2B, TAF10, TAF4, TAF6L, TBK1, TBL1X, TBX2, TBX3, TBX4, TBX5, TCF12, TCF25, TCF4, TCF7, TCF7L1, TCF7L2, TEAD1, TEAD3, TEF, TFAM, TFAP2E, TFAP4, TFE3, TGFB1, TGFBR3, TGIF1, THBS1, TICAM1, TLE1, TLE4, TLR2, TLR9, TLX3, TNFAIP3, TNFSF18, TNFSF4, TRAF1, TRAF2, TRAF3, TRAF5, TRERF1, TRIB1, TRIB2, TRIM25, TRIM26, TRIM29, TRIM32, TRIM38, TRIM52, TRIM62, TRIM8, TRPS1, TSC22D2, TSC22D3, TSC22D4, TTC8, TULP4, TWIST2, TXN, UBB, UBC, UBE2V1, UBP1, VAX2, VEGFA, WFS1, WNT16, WNT2, WNT5A, WWTR1, XPO1, XRCC5, YAF2, YAP1, YBX1, YEATS4, YWHAZ, YY1, ZBTB17, ZBTB20, ZBTB25, ZBTB38, ZBTB4, ZC3H12A, ZEB1, ZEB2, ZFAT, ZFHX3, ZFP36L1, ZFP36L2, ZFPM1, ZFPM2, ZHX1, ZHX2, ZKSCAN5, ZMYND8, ZNF146, ZNF205, ZNF215, ZNF217, ZNF225, ZNF263, ZNF274, ZNF280D, ZNF292, ZNF320, ZNF367, ZNF384, ZNF398, ZNF436, ZNF438, ZNF496, ZNF518B, ZNF622, ZNF628, ZNF639, ZNF668, ZNF696, ZNF750, ZNF782, ZNF808, ZNF83, ZSCAN20, ZSCAN22, ZXDC

Column: 12864_2016_3077_MOESM2_ESM.xlsx-Table_S8-Table_S8_gene_list_of_associated_gained_HOT_regions_related_to_Figure5
Genes (966): ABCE1, ABHD12B, ABHD17A, ACADM, ACCSL, ACD, ACOT13, ACTL6A, ACTN1, ACTN4, ACTR3, ADAM11, ADAM19, ADAMTS1, ADGRL4, ADHFE1, ADM5, ADRA2C, ADSS2, AGPAT5, AK3, AKAP12, ALPK3, AMD1, AMIGO2, AMMECR1L, AMOTL1, ANGEL1, ANKRD1, ANXA2R, AP4M1, API5, APLNR, APOA1, APOBEC3D, APOC1, APP, ARAP3, ARF4, ARF5, ARF6, ARHGAP5, ARL14, ARL4D, ARL5B, ARPC5, ARRDC3, ART5, ASF1A, ASIP, ASNS, ATG10, ATMIN, ATP1B1, ATP5F1C, ATP6V0E1, ATP6V0E2, ATP6V1B2, ATP6V1G1, AZIN1, B3GNT2, B3GNT9, BAG3, BAMBI, BASP1, BCL10, BCL9, BCLAF1, BEX3, BHLHE40, BLOC1S6, BMP2, BNIP2, BNIP3, BOD1, BOD1L1, BOD1L2, BPTF, BRD3, BSG, BTN2A2, C17orf58, C18orf21, C1GALT1, C1orf216, C21orf91, C22orf42, C2orf68, C3orf80, C4orf51, C5orf15, C6orf141, C6orf15, C8orf82, C9orf40, CACNA2D3, CALB1, CALD1, CALHM2, CALM2, CAP1, CAPN12, CAPRIN1, CAPZA1, CAPZA3, CBS, CBX3, CBX6, CCDC106, CCDC107, CCDC28B, CCDC54, CCDC82, CCDC90B, CCL26, CCL28, CCN2, CCNE1, CCNG1, CCNJ, CCNL1, CD1D, CD200, CD248, CD276, CD83, CDC20B, CDC42EP1, CDC42SE1, CDCA4, CDCA7, CDCA7L, CDH3, CDK5R1, CENPW, CER1, CERS5, CFAP410, CFL2, CHAMP1, CHIC2, CHKA, CHML, CHMP1B, CHST1, CHST2, CHTF8, CIMIP5, CIPC, CITED2, CLDN23, CLEC2L, CLINT1, CLK1, CLTA, CLU, CMBL, CMTM6, CNBP, CNDP2, CNOT11, COL5A2, COLGALT1, COPS6, CORO6, COTL1, COX16, COX5A, COX6C, COX7C, CPSF6, CPSF7, CRABP2, CREB3L2, CREG1, CRHBP, CRISPLD1, CSDE1, CSNK1A1, CSRP1, CTAGE1, CTBP2, CTNNB1, CTSC, CTTNBP2NL, CXCR4, CXCR5, CYB561, CYP11A1, CYP1B1, CYP26A1, CYP51A1, CYTL1, DAG1, DAPK1, DBX1, DCBLD2, DCP2, DCTD, DCUN1D5, DDIT4, DDX18, DDX19A, DDX3X, DENND4B, DENR, DFFA, DHCR24, DHRS12, DHX15, DMAP1, DMKN, DNAJA2, DNAJB12, DNAJB6, DNMT3B, DRC1, DSC2, DSG2, DSP, DTWD1, DTWD2, DUSP23, DUSP5, DYNC1H1, DYNLT1, DYRK2, DZIP1, E2F1, ECHDC1, ECI2, EDNRB, EFCAB10, EFHC1, EID3, EIF1, EIF2B5, EIF3M, ELK4, ELL2, ELOVL5, ELOVL6, ENOPH1, ENSA, ENTPD4, EOLA2, EP300, EPHA1, EPHA2, EPHX3, EPS8L3, ERRFI1, ESRP1, ESYT1, EVPLL, EXOSC4, EXTL2, EXTL3, F8A1, FAAP100, FABP5, FADD, FAM124A, FAM167B, FAM43A, FANCL, FAR1, FBXO11, FBXO28, FBXO34, FBXO5, FCSK, FDX1, FEZF2, FGFR4, FHL3, FKBP1C, FLNB, FLOT1, FMO4, FOS, FOXA2, FOXG1, FOXN2, FOXO4, FRG1, FZD1, FZD2, FZD4, FZD8, GADD45A, GAL, GBX2, GCFC2, GEMIN4, GET4, GFI1, GFPT2, GJA1, GLG1, GLYCTK, GMFB, GMPPA, GMPR, GMPS, GNA12, GNPNAT1, GOLGA2, GPBP1, GPR137, GPR37, GPRIN2, GPT2, GRPEL1, GSTA4, GTF2A1, GTPBP2, GTSF1L, H2BC5, H3-3A, H3-5, HAAO, HACD3, HAND1, HAPLN3, HAS2, HDAC2, HDGF, HEBP2, HES1, HIGD2A, HILPDA, HMGA2, HMGB1, HMGCS1, HMGN4, HMGXB4, HMHB1, HNRNPA3, HNRNPD, HNRNPF, HNRNPLL, HNRNPU, HNRNPUL1, HOXB13, HS3ST3A1, HSD17B4, HSD17B7, HSD3B2, HSP90AB1, HSPA2, HSPA5, HSPA8, HSPE1, HSPG2, HTR1A, HTR1B, ICAM3, ICE2, ID1, ID2, ID4, IER3, IFIT5, IFITM1, IFRD1, IFT22, IFT70A, IGDCC3, IGFBP7, IGSF8, IKZF5, IL20RA, IL34, IL6ST, INCENP, INPP5F, IPO7, IQCF2, IRF2BPL, IRS2, IRS4, ISL1, ISOC2, ITGA6, ITGB1, ITGB5, JADE1, JADE2, JAG1, JUNB, KANK2, KBTBD2, KCNF1, KCNG1, KCNK5, KDM3B, KDM4A, KDR, KHDRBS1, KIAA0040, KIF5B, KLF5, KLF6, KLF7, KLHDC2, KLHDC7A, KLHDC8A, KNOP1, KRAS, KRR1, KRT18, KYAT3, L1TD1, LAMC1, LAPTM4A, LBR, LDOC1, LEFTY1, LEMD2, LENG9, LEPROT, LGALS3BP, LGALSL, LHX1, LIMD2, LIMK1, LIMS1, LIN28B, LITAF, LMAN1, LMNB1, LMNB2, LRATD1, LRATD2, LRRC2, LRRC42, LRRC8A, LRRN1, LRRN4, LRRTM1, LRTOMT, LSR, LTAP1, LTB, LVRN, LY86, MACF1, MACIR, MAFB, MAGEB17, MAGEF1, MANBAL, MAP1B, MAP3K7, MARCKS, MARS2, MARVELD3, MATCAP1, MATR3, MCFD2, MDH1, MDN1, MEAF6, MEIOC, MEIS3, MEX3C, MFGE8, MGAT1, MGST1, MID1IP1, MIMS2, MIOS, MIS18BP1, MIXL1, MKI67, MKKS, MKRN1, MLNR, MMADHC, MMD, MMP12, MOSPD1, MRPL38, MRPL57, MRPS23, MRPS30, MSH2, MSH6, MSI1, MSMP, MSX2, MT1E, MTERF1, MTHFD2, MTRR, MUS81, MYBBP1A, MYBL2, MYCN, MYH9, MYL12B, MYNN, MYORG, MYOZ3, MZF1, N4BP3, NAA30, NAGK, NAP1L1, NAP1L3, NAXD, NBPF9, NCKAP1, NDUFA13, NDUFA8, NDUFAB1, NDUFB10, NDUFB5, NDUFB6, NECTIN1, NEK2, NET1, NFU1, NFYA, NIPBL, NKAIN1, NME1-NME2, NOAZFP, NOCT, NOG, NOP2, NOTCH1, NPPB, NPTN, NQO2, NR2F1, NSFL1C, NSUN4, NTPCR, NTS, NUDT10, NUDT12, NUPR2, NXF1, NXPH3, OAS1, OAT, OAZ2, ODC1, OGFRL1, OGT, OLFM4, OLFML2A, OR10A6, OR52A1, OR5AS1, OR5H15, OR5K4, OSBPL8, OTUD4, PABPC1, PABPC1L, PABPC3, PABPC4L, PAFAH1B2, PAIP1, PAK2, PAPOLA, PAQR3, PARP1, PAWR, PCDH10, PCDH18, PCDH20, PCDHB2, PCSK1, PCSK9, PDCD2, PDCD6IP, PDGFA, PDHB, PDIA4, PDLIM1, PEBP1, PEG10, PELI1, PELO, PERP, PFDN1, PFN2, PGM3, PGRMC1, PGRMC2, PHC1, PHF1, PHF13, PHLDA1, PHLDA3, PHYKPL, PIDD1, PIM2, PIM3, PITX2, PJA1, PKM, PLAA, PLAAT3, PLEC, PLK2, PLS3, PMEPA1, PNKP, PNPLA2, PNPLA6, PNPT1, PODXL, POLD4, POLR3D, POM121, POM121L12, POU3F1, POU5F1, PPIG, PPM1A, PPP1CB, PPP1R14A, PPP1R15A, PRDM14, PRDX6, PRKD3, PRR15, PRR20A, PRR33, PRRC2C, PSMA2, PSMD6, PSME4, PTAR1, PTBP3, PTCD2, PTDSS1, PTRH2, PTTG1IP, PTTG2, PUS7, PVR, PXDN, PYDC2, PYGO2, RAB11B, RAB15, RAB3B, RAB3GAP2, RAB42, RAB4B, RAB5IF, RAB6C, RABAC1, RAD23B, RALA, RALY, RANBP6, RAP1B, RAP2B, RAP2C, RAPH1, RASL11B, RASSF1, RBPMS, RBSN, RBX1, RCBTB2, RDX, REPS1, RESF1, RETNLB, REXO2, RFK, RGCC, RGS2, RHEB, RHOG, RITA1, RNF113B, RNF138, RNF146, RNF168, RNF19A, RNF7, RNMT, RPL22L1, RPL26L1, RPL27A, RPL37, RPL7, RPLP0, RPLP1, RPP25L, RPRM, RPS14, RPS24, RPS29, RRM1, RRP1B, RRP36, RTL8A, RTN2, RTN4, S100A10, S100A11, S100PBP, S1PR1, S1PR3, SACM1L, SACS, SALL2, SALL4, SAP30L, SARAF, SAYSD1, SC5D, SCAP, SCD, SCGB3A2, SEC62, SEL1L, SELENOT, SEMA3E, SEMA3F, SEMA6A, SERINC3, SERPINB1, SERPINE1, SERPINE2, SETD5, SETD6, SFR1, SFT2D3, SGO1, SH3GLB1, SH3GLB2, SHISAL2B, SIAH2, SLC11A2, SLC16A5, SLC17A9, SLC19A2, SLC1A2, SLC22A17, SLC24A5, SLC25A24, SLC25A37, SLC25A38, SLC25A4, SLC25A51, SLC26A6, SLC29A2, SLC2A1, SLC35F2, SLC36A1, SLC39A10, SLC39A14, SLC39A8, SLC3A2, SLC6A6, SLC71A1, SLC7A3, SLCO5A1, SLITRK5, SMARCAD1, SMIM19, SNAI1, SNAP23, SNAPC3, SNAPC5, SNRPN, SNURF, SOCS1, SOCS3, SON, SOWAHB, SOWAHC, SOX11, SOX14, SOX2, SOX4, SOX8, SOX9, SP3, SP8, SPAG7, SPARC, SPATS2L, SPMIP5, SPMIP9, SPRY1, SPRY2, SPRY4, SPTSSA, SREBF1, SRM, SRP72, SSH1, ST3GAL6, ST6GAL1, ST6GALNAC2, STARD6, STAT3, STC1, STC2, STEAP3, STK11, STK24, STK26, STT3B, STXBP4, SUCLG1, SUPT4H1, SUPT6H, SVIP, SYT6, TAF15, TAF7, TAGLN, TAGLN2, TAPBPL, TASOR, TATDN2, TBC1D16, TBCA, TDRP, TET1, TFAP2A, TFAP2C, TGFBR1, TGIF1, THAP1, THAP4, THOP1, TLE3, TM6SF1, TM9SF2, TMEM106B, TMEM141, TMEM165, TMEM222, TMEM229A, TMEM254, TMEM47, TMEM53, TMEM9, TMEM97, TMTC3, TNFAIP2, TNFRSF1A, TNPO1, TOMM40L, TOMM7, TOP2B, TPBG, TRAPPC10, TRAPPC14, TREH, TRIB1, TRIM24, TRIM48, TRIML2, TRMT44, TSEN15, TSKU, TSLIG3A, TSN, TSPAN17, TSPYL1, TSPYL4, TSPYL5, TSTD1, TTC9, TTC9C, TUSC1, TXN, TXNDC12, TXNL4A, TYW2, UBC, UBE2C, UBE2K, UBE2Q1, UBE2R2, UBE2V2, UBP1, UCP2, UGCG, UGDH, UGP2, UMPS, UNC50, URB2, USP1, USP22, USP28, USP49, USP7, UXT, VANGL1, VANGL2, VAPA, VAPB, VCL, VIM, VRTN, WASF2, WBP2, WDR1, WDR6, WDR74, WDR75, WDR90, WEE1, WNT5A, WSB2, XBP1, YBX1, YIPF6, YPEL5, YTHDF1, YTHDF2, YY1, ZAP70, ZBED5, ZBTB1, ZBTB2, ZBTB45, ZC3HAV1, ZDHHC17, ZFP36L1, ZFP36L2, ZFTRAF1, ZIC3, ZIC4, ZMIZ2, ZMYM4, ZNF135, ZNF146, ZNF18, ZNF195, ZNF217, ZNF24, ZNF263, ZNF281, ZNF319, ZNF391, ZNF414, ZNF507, ZNF544, ZNF600, ZNF622, ZNF706, ZNF711, ZNF770, ZNF787, ZNF792, ZNF814, ZNF860, ZNF90

Column: 12864_2016_3077_MOESM2_ESM.xlsx-Table_S8-Unnamed_1
Genes (646): ABCD4, ACTN4, ADCY1, ADGRL1, ADNP2, ADRA2C, ADSS2, AGRN, AKAP12, AKR1B15, ALG2, ALKAL2, AMD1, AMIGO2, ANAPC15, ANGEL1, ANKDD1B, ANKRD10, ANKRD30BL, AP3D1, APH1B, APLP2, APOBEC4, APOC1, APOE, ARGLU1, ARID3C, ARL4C, ART5, ASPNAT, ATAD3B, ATN1, ATOSB, ATP1B2, ATP6V0E2, ATP8B2, AXL, B3GAT1, BAG3, BAMBI, BARHL1, BBC3, BCAR1, BCL10, BEGAIN, BEX1, BEX2, BMI1, BMP1, BOK, BPTF, BRD3, BRD7, BRD8, BSG, BTF3L4, C17orf58, C1QTNF8, C3orf49, C6orf141, C8orf76, CACNG7, CALCOCO1, CAMK2N1, CAMKV, CAPNS1, CAPRIN1, CAPZB, CARM1, CASKIN1, CASTOR1, CAV1, CAVIN4, CBR4, CBX3, CBX6, CCDC160, CCDC25, CCDC54, CCDC8, CCNI2, CCNL1, CCNT1, CD276, CD2BP2, CDC42SE1, CDC50A, CDCA7L, CDH2, CDH3, CDK9, CDON, CFAP73, CHD2, CHKA, CHML, CHMP1B, CHST2, CHSY1, CITED2, CLCF1, CLCN2, CLIC4, CLPTM1L, CLU, CNN3, CNNM3, CNOT12, CNOT6, COA6, COL27A1, COL2A1, COL6A2, COTL1, CRABP1, CREB3, CRIP1, CRIP3, CSNK1A1, CTF1, CTNNBIP1, CTSC, CTSD, DAGLB, DAP, DAZAP1, DBNL, DCAF5, DCUN1D2, DDB2, DEDD2, DENND4B, DGCR8, DHH, DHX15, DIO3, DIPK1C, DLAT, DLL1, DMRTB1, DNAAF2, DNAJA2, DNAJB6, DPYSL3, DSP, DUSP1, DVL3, DYRK1B, DZIP1, E2F1, EDN1, EFCAB10, EFNA2, EID1, EIF1B, EIF2B5, EIF4E, ELAC2, ELOVL5, ENTPD4, EPHA2, EPHB4, ERAL1, ERGIC1, ERP29, ERRFI1, ESRP1, ETV5, EXTL2, EXTL3, EZR, FAAP100, FAM50A, FAM89B, FAR1, FBXO11, FBXO43, FEZF1, FGF2, FGFR4, FIGN, FLRT3, FOXD4L1, FOXL1, FOXP4, FRG1, FSTL1, FUS, FXYD6-FXYD2, FZD1, FZD3, FZD4, FZD7, GADD45A, GFPT2, GIGYF1, GJC1, GLIPR2, GLOD4, GLUL, GLYCTK, GNA11, GNAT1, GNG8, GOLGA2, GOT2, GPC4, GPM6B, GPR50, GRN, GRPEL1, GSE1, GSTA4, H2AC12, H2BC3, H2BC5, HAX1, HDGFL1, HES1, HIC2, HLA-A, HMGB1, HMGN3, HMGN4, HMMR, HNRNPF, HNRNPU, HOXD8, HRAS, HS3ST3A1, HS3ST3B1, HSP90AB1, HSPE1, HTR1B, ICAM1, IER3, IFI27L2, IFITM1, IGDCC3, IL17RD, IL24, IMMT, IMPDH1, INCENP, INPP5F, INSIG1, IPO7, IRGQ, IRS2, IRS4, IRX5, ISOC2, ITGAV, ITGB1, ITPR3, JADE1, JAM3, JSRP1, JUN, KANK2, KATNB1, KBTBD2, KCNG3, KCNJ2, KCTD6, KDM3A, KHDRBS1, KHSRP, KIAA0040, KLF11, KLHDC2, KLHL21, KLHL23, KNOP1, KPNB1, KRTAP19-8, LAMC1, LDLR, LEFTY2, LENG8, LENG9, LHX5, LIN28B, LLGL1, LRFN1, LRP3, LRRC4, LRRN1, LRRTM1, LSM14A, LSR, LTAP1, LYSMD3, MACF1, MACIR, MAD2L1BP, MAMDC2, MAP1B, MAP3K7, MARCKSL1, MAT2B, MATR3, MBD3, MCMBP, MCOLN3, MDN1, MKNK2, MMD, MMP17, MN1, MNMIP1, MORF4L2, MRC2, MRM1, MRPS24, MYBL2, MYCN, MYNN, MYOZ3, MYT1, N4BP3, NAALAD2, NACC1, NAGLU, NAGPA, NAIF1, NAPA, NCKAP1, NCS1, NDUFB4, NDUFS7, NECTIN1, NEFM, NEU1, NEURL1B, NFE2L3, NFYA, NIM1K, NIPBL, NME1-NME2, NOP53, NPBWR1, NPC1, NPY2R, NR0B1, NR2F1, NR4A1, NRARP, NSD2, NT5C, NUCKS1, NUDT11, NUDT4, NUP62, NUPR2, NXF1, NXPH3, NXT1, OAZ2, OIP5, OLIG1, OR10V1, ORMDL2, OTUB1, PABPC1, PABPC1L, PABPC4, PAICS, PAIP1, PANX2, PARD6A, PCARE, PCBP1, PCDHGC4, PDIA4, PDLIM1, PELO, PENK, PGLS, PHF13, PHF3, PHLDA1, PHYKPL, PI4KB, PIGP, PIK3C2B, PIK3R2, PIM2, PKM, PLAAT3, PLCD1, PLD2, PLEC, PLEKHA7, PLEKHB1, PLEKHO1, PLXNB2, PMPCB, PNPLA6, POLD1, POLD4, POLR2B, POLRMT, POM121L2, POP5, POU3F1, POU3F2, PPIB, PPP1CB, PPP1CC, PPP1R15A, PPP1R26, PRDM14, PRKAB2, PRKCG, PROC, PRP4K, PRR18, PRRC2B, PRTG, PSAT1, PTBP3, PTN, PTPRZ1, PTTG2, PXDN, QKI, RAB11FIP2, RAB13, RAB14, RAB29, RAB6A, RAB6C, RAC1, RAN, RAP2C, RAPH1, RBM4, RBPJL, RCN2, RGMA, RHEB, RHOU, RIC8A, RITA1, RNF11, RNF145, RNF34, RNMT, ROPN1, RPL22, RPL27A, RPL29, RPL7A, RPLP1, RPLP2, RPP40, RPS14, RPS24, RPUSD4, RTN2, RTN4, SALL1, SARAF, SBK1, SC5D, SCAF4, SCD, SCG2, SCPEP1, SDC2, SEC61A1, SEMA3E, SEMA3F, SENP1, SERINC5, SERTAD4, SESN3, SETD6, SF1, SF3A2, SFT2D3, SGTA, SH3BP5, SH3GLB2, SHANK3, SHISA4, SIAH2, SIX3, SIX4, SKI, SLC12A4, SLC16A14, SLC17A9, SLC19A1, SLC24A5, SLC25A51, SLC26A2, SLC27A3, SLC2A1, SLC2A3, SLC33A2, SLC38A4, SLC50A1, SLC7A8, SLCO5A1, SLITRK1, SMARCC1, SMOC1, SMPD2, SNURF, SNX18, SNX2, SOCS3, SOCS5, SOCS6, SOX1, SOX11, SOX13, SOX2, SOX21, SOX4, SOX8, SOX9, SP1, SP8, SPATS2L, SPEN, SPRY1, SPRY2, SPTBN1, SPTSSA, SQSTM1, SREBF2, SRM, SRSF9, SSR1, STAP2, STARD7, STC1, STC2, STK11, STMN3, STYX, SUB1, SYNGAP1, SYT10, SYT4, TAOK3, TAPBPL, TBC1D16, TCEAL8, TET1, TGOLN2, THBS2, THNSL1, TIMM10, TM7SF2, TMEM109, TMEM121, TMEM126A, TMEM160, TMEM198, TMEM238L, TMEM53, TNFAIP2, TNFRSF25, TNPO2, TOB1, TOB2, TOM1L1, TOMM20, TOMM7, TOP2B, TOX3, TP53INP1, TPM1, TPT1, TRAF4, TRIM11, TRIM24, TRIM27, TRIM28, TRIM32, TRIM45, TRIM69, TRIM8, TRMU, TTC3, TTC9, TTPA, TTYH3, TUBA1A, TUBA1B, TUT4, UBAC1, UBE2E3, UBE2G2, UBE2H, UBE2Q1, UBE2S, UBIAD1, UBXN4, UNC119, USP44, USP49, UXT, VAMP3, VAPB, VASP, VCL, VEZF1, VPS37B, WDFY1, WDR48, WDR74, WDTC1, WFS1, WNK4, WNT5A, WSB1, WSB2, XRCC5, XTBD1, YBX1, YES1, YY1, ZBTB25, ZC3H15, ZDHHC20, ZFAND5, ZFP36L1, ZFP36L2, ZFP41, ZFTRAF1, ZNF12, ZNF195, ZNF467, ZNF516, ZNF652, ZNF696, ZNF706, ZNF775, ZNF784, ZNF862, ZYX
